Paper: PMC9715463
Gene lists read by software from the paper's tables and supplementary files (Rummagene). Names were converted to human gene symbols, whatever the organism studied; row order is not kept.

Column: mmc2.xlsx-Sheet1-Table_S2_The_gene_list_based_on_the_frequency_of_contribution_to_redox_system-related_biological_processes
Caption: Multimedia component 2
Genes (798): NDUFA9 TXN SH3PXD2A EGFR FXN ERCC1 DDAH2 OGG1 ZC3H12A SELENOK VAV1 CA3 TP53I3 CD55 APOD GPX5 PDK1 RAB27A IL1B TALDO1 WNT16 MBL2 VDAC1 XBP1 SLC18A2 CDKN1A ZNF205 CCN2 NDUFA13 CYB5R1 IMMP2L MGST2 PDK2 NDUFS7 ERMP1 ABCC1 TXNDC2 INAVA HVCN1 PRDX6 STK25 TOR1A DUOXA1 GATA4 DDAH1 PRG3 AREG PPP5C BRCA1 SIGMAR1 SLC2A10 FOXRED1 FABP1 NDUFB5 UCP2 EPAS1 ALAD ATF2 TXNIP PPARA EPX TRPC6 MAPK1 NDUFS5 CDK2 ARG1 GSTT1 SESN3 MT-CO2 SOD1 TRAF2 SFPQ STAU2 CD52 ACOX2 DDX3X RAC2 ADIPOQ DHFR CYP1B1 FBLN5 ADH4 SLAMF8 PDK3 STAT6 PIK3CA TUSC2 ROMO1 NDUFB9 SIN3A ALDH1L2 TFAP2A HIF1A PRODH NDUFA10 PIK3CG MT-CO1 PDGFB CAPN3 EZH2 MT-ND6 ERO1A UCP1 GNAI3 NDUFB8 ATG7 ARF4 SELENOW COXFA4 IL18BP SFTPD PARP1 SMAD3 PRDX3 DRD5 MGMT NET1 RPIA MT-ND4L TGFBR2 CAMK1D NDUFA5 RCAN1 RELB CHRNA4 ERCC6L2 SELENON F2 ACOD1 DAPK1 COL1A1 MPV17L DUOX2 MYB BDKRB2 TXNRD2 EDN1 DNMT3B RNF34 AIFM1 RNF41 GLRX FANCD2 TMEM161A EIF6 HDAC6 SELENOP NCF2 ETV5 NNT PAX2 LPO GLS2 DNAJA1 NXN CRYZ PNPT1 MSRB3 GIT1 CYB5R2 AATF EGLN2 HBG1 FGF8 WRN MAPK3 FANCC PENK DHRS4 SGK2 AGXT2 TLR2 ERCC3 CCN1 PPIA MAP1LC3A PRDX2 CLN3 SDC1 LRRC8E SYK GLA FOSL1 KLF2 CLCN3 BCL2 AKR1C3 APOE GADD45A NDUFV1 GLRX2 STOX1 HSPB1 SLC30A10 FMO2 EIF2S1 BST1 SERPINB6 PRXL2C HAO1 SESN2 SLC11A2 NDUFB4 AXL ITGAM HGF ARG2 RORA HBA2 HSP90AA1 GSTA1 RPS19 NDOR1 TRPA1 CLEC7A NME8 NOX1 GNAO1 TLDC2 TBC1D24 RAD52 CRK HSF1 NDUFA8 KLF4 AIF1 CCL19 WNK3 REST JCHAIN CLU NOS3 GLRX5 IL6 CASP3 MT3 PTGES NOL3 IL18RAP P2RX7 GPX2 SLC8A1 PDK4 PRDX4 PPP2CB DDIT3 KDM6B LTC4S CRP ADA SIRT1 DUOX1 S100A7 PGD MAPKAP1 CHUK IPCEF1 ZNF622 AQP1 NDUFS3 ADGRB1 GPX7 GPR37L1 ABCD1 DYNLL1 SRC PPARG CLN8 CYB5R5 PSMB5 RPS3 TRPV4 HCK CYP2E1 LBP MSRA PIKFYVE NQO1 GSTO1 CAT MTR HNRNPM GCLM NDUFAF1 MET PPP1R15B NFE2L2 PML SIRT5 YBX3 COQ7 BMP7 ADPRS AMBP PPIF HBM ERCC6 SLC23A2 TLR4 TXNDC17 MTOR PRKCD CDK1 ATG5 DIABLO ABCC2 SP1 ENDOG KRIT1 NDUFB10 CYP1A2 NDUFB2 DDIT4 SLC2A4 SOD3 SELENOS NDUFA11 CCS SMPD3 CD34 CCNA2 SLC25A24 ME3 XDH SELENOT ICAM1 EGLN1 HBE1 GRIN1 ATP5IF1 LRRC8C CLIC2 TKT CYB5R4 CYBC1 CD36 DNM2 VKORC1L1 LONP1 PMAIP1 ALS2 MB H6PD NOX4 BTG1 MAPT PRR5L STX4 GPX4 NDUFA3 APTX PTGS1 MMP8 NOS1 PTPRK ERP44 MYLK MT-ND1 STX2 PRNP PXN LIPT2 RPE NCOA7 AQP5 NRROS PDGFD RFK PLEKHA1 GBF1 IL10 VRK2 CD47 CYBA TP53INP1 MT-ND4 TPO KDM3B SIRT2 SLC11A1 TICAM1 HMOX2 SLC5A3 NOXA1 PRCP NDUFA1 SESN1 CAMKK2 DUSP1 TRA2B NDUFS6 MPV17 SPHK1 OXR1 MCTP1 PINK1 PIK3CD CFLAR UCN TIGAR NR4A3 BAK1 WNT1 ASS1 AIFM2 MT-ND3 FBXO7 MGST1 PAWR GSTZ1 CYCS GSTP1 BOLA1 ANKZF1 MAPK8 GBA1 ALOX5AP STAU1 STAT1 CBR1 NDUFA2 ATP13A2 PTPRN TLR6 MMP2 PGM2 DMAC1 GUCY1B1 NR4A2 MMP14 NEIL1 CTNS ARL6IP5 NUDT15 RPEL1 MTARC2 MACROH2A1 S100A9 GPX3 PTK2B PREX1 MMP9 CCN6 NDUFB3 ACOX1 HP HDAC2 OXSR1 MAP3K5 SLC7A11 NDUFA12 VNN1 P4HB CX3CR1 F2RL1 CD24 FUT8 BRF2 TRPM2 TAT DMAC2 ATP2A2 NDUFS8 NDUFA6 STK39 SUMO4 RBPMS BECN1 RHOB CYB5R3 SELENOF BMAL1 HBA1 WDR35 SH3PXD2B DGKK NAPRT PTX3 NOX5 ALOX12 ATP7A IDH1 FBXW7 MEAK7 BNIP3 ZNF580 PPARGC1B APEX1 PJVK PON2 DHRS2 KCNC2 HDAC4 CHCHD2 HSP90AB1 ADNP2 HSPA1B RCSD1 NDUFB7 CD38 G6PD JUN RBX1 RWDD1 DCXR CAV1 GCHFR MELK RRM2B TSC1 PCNA HBG2 CYB5B SCGB1A1 PRKRA PGLS PKD2 PLA2R1 CRYGD MICU1 STK26 EPO RACK1 P2RX4 ATRN TNF PRKD1 BAG5 CRYAB IL19 RAC1 HBB RBKS ATF4 GLRX3 ALB FKBP1B SHPK TGFB1 PDCD10 AKT1 GRN BOLA2 NDUFC2 STAR PTGIS NOX3 XRCC6 BTK DLD HK2 SLC39A12 HYAL2 MICB SNCA MPO PYCR2 NFE2L1 RIPK3 ZFAND1 ERCC8 PLCG2 THBS1 PDGFRB SETX IFNG RAC3 CYBB MAPK9 BCR HMOX1 PLIN5 DUOXA2 ALDH3B1 PDLIM1 RIPK1 MGST3 LIAS ERN1 HSPA1A FOXM1 FOXO1 FOS MAPK13 TSPO CRYZL1 ZFP36L1 SIRPA STK17A PRKAA1 ARHGEF2 MGAT3 OSER1 LRRK2 IMPACT TXN2 PPARGC1A ECT2 PRDX5 SOD2 KHSRP CAPN2 NDUFS1 LDHA MSRB2 PLK3 IFI6 MYEF2 THG1L EFHD1 ABCB11 NOS1AP STK24 PTGS2 XRCC1 PCGF2 LEP RGS14 PSIP1 AKR1C1 TXNRD3 NDUFAB1 DPEP1 HBQ1 ADAM9 PRDX1 PID1 CYGB FMO5 GPX8 TAFA4 ANKRD2 HNRNPD GPX1 MTF1 BCO2 NOS2 APOM KMO NDUFV2 NCF4 NDUFV3 ACE2 SLC12A6 TNFAIP3 PARL TMEM106A EIF2AK3 ZNF277 SPR PRKN STC2 ERCC2 PGAM1 FOXO3 PXDN SCN2A FYN INSR LETM1 PAGE4 MBIP AGTR1 DERA CPEB2 CYP1A1 GSR GSS BAD NDUFC1 HTRA2 SLC2A1 ANXA1 C19orf12 UCP3 PRXL2B RNF112 CPS1 GCLC POR NQO2 ARNT GCH1 PXDNL ATM GGT7 PDGFRA CAB39 TP53 ATOX1 DUSP10 TRAP1 GSKIP ABCD2 APOA4 NME5 CCR7 ROCK2 GNAI2 NDUFC2-KCTD14 PNPLA8 NUDT1 UBQLN1 PON3 PRXL2A RGN UBE3A KEAP1 GPR37 GSTM2 SLC4A11 HBD XRCC5 KCNA5 NOXO1 EDNRA MT-ND2 ANGPTL7 NDUFB6 BIRC2 NCF1 KRT1 MTARC1 NDUFA7 HYAL1 SLC25A33 DHCR24 CD177 PARK7 MT-ND5 JAK2 TXNRD1 PYCR1 UBIAD1 FAS AKR1B1 SCARA3 GSTK1 NDUFS2 CBX8 NUDT2 IYD ALOX5 AGTR2 HBZ MAPK7 GJB2 PNKP NDUFS4 ALDH1L1 TPM1 FPR2 AGT EEF2 RBM11 NONO SRXN1 RELA NDUFB1 PYROXD1 PDE8A SLC25A23 TYROBP MAOB MAPK14 COX15 WDR93 LANCL1 APP COA8 ETS1 ATP2B4 SHC1 PRKAA2 NME2 NDUFB11 CHD6 GPX6 LOXHD1 MMP3 INS ABL1 GSTO2 ERRFI1 PSEN1 MICAL1 ITGB2 SIRT3 LRRC8D MCL1 TREX1 BOLA3 FER ETFDH SLC1A1 SPHK2 AGAP3 GRB2

Column: mmc4.xlsx-Sheet1-Table_S4_The_list_of_biological_processes_in_which_5_selected_genes_are_involved
Caption: Multimedia component 4
Genes (5): NFE2L2 SOD1 SOD2 CYBB CAT

Column: mmc3.xlsx-Sheet1-Table_S3_The_network_criteria_for_genes_involved_in_more_than_9_redox_system-related_biological_processes
Caption: Multimedia component 3
Genes (70): TRAP1 PDE8A HBB GPR37L1 SOD1 EGR1 CD36 MPO DUOX2 CHD1 CYBB IL10 AKT1 SIRPA HDAC6 CCS ZMIZ1 KLF2 PYCR1 SESN2 LRRK2 RIPK1 NOS3 PRKCD PRDX3 NCF1 PRDX2 CLEC7A GCH1 PRDX6 NOX1 PRDX5 SOD3 FYN CYBA PARK7 PRDX4 TXN APOA4 GPX1 GSTP1 PTGS2 FBLN5 SNCA CYP1B1 MAPT NQO1 BMP7 STAT5A GPR37 DUOX1 ESR1 DHFR EDN1 GPX3 HBA1 NCF2 KLF4 CAT TRIM28 PRDX1 MT3 NFE2L2 NOX4 NCF4 HP MMP3 EGFR SOD2 PINK1
